Paper: PMC8964274
Source: Rummagene, which extracts columns of genes from supplementary tables. Genes are given as human symbols even where the study used another organism, and not in the table's order.

Column: Table_4.XLSX-Supplementary_Table_S4c-Unnamed_2
Caption: We analyzed the 19 cave water samples with their corresponding fish samples (**Supplementary Table 4**)  ASV table, Taxonomic annotation and metadata table of water and fish microbiota  Click here for additional data file
Genes (11): BBS9, C12orf57, C2, C3, C4A, C5, C6, C7, C9, PLAC8, SUPT20H
